Paper: PMC7959747
Source: Rummagene, which extracts columns of genes from supplementary tables. Genes are given as human symbols even where the study used another organism, and not in the table's order.

Column: fimmu-12-537079.nxml--Costimulatory_Signal
Caption: of costimulatory pathway blockade for the induction of immune tolerance in transplantation (summarized in **Table 1**)  The roles of costimulatory pathways in liver transplantationB7ICOSLCD154OX40L4-1BBLGITRLgalectin-9ICAM-1
Genes (6): CD40, HAVCR2, CD28, TNFRSF18, ICOS, TNFRSF4

Column: fimmu-12-537079.nxml--Ligand
Genes (6): CD80, ICAM1, ICOSLG, LGALS9, CD40LG, TNFSF18
